Paper: PMC13083117
Source: Rummagene, which extracts columns of genes from supplementary tables. Genes are given as human symbols even where the study used another organism, and not in the table's order.

Column: Table1.xlsx-Sheet1-Unnamed_23
Genes (5): EGFR, ERBB3, KIT, LTK, PDGFRB
